Paper: PMC11983213
Gene lists read by software from the paper's tables and supplementary files (Rummagene). Names were converted to human gene symbols, whatever the organism studied; row order is not kept.

Column: ao4c09853.nxml-Table_1-short_name_of_protein
Genes (32): AKR1B1, AKR1B10, ALOX5, APAF1, APEX1, APP, BCL2, BCL2A1, CBS, CDC25B, CDK9, CREB1, CYP1A1, CYP1A2, CYP1B1, CYP27A1, CYP2C19, CYP3A4, ERN1, ESR1, ESR2, GAPDH, IL2, MALT1, MCL1, NSD2, PGF, PLCG1, PTPN13, PTPRC, SMAD3, XDH
